Paper: PMC9254501 (part 9 of 9)
Gene lists read by software from the paper's tables and supplementary files (Rummagene). Names were converted to human gene symbols, whatever the organism studied; row order is not kept.

Column: mmc3.xlsx-Downregulated_genes-gene_name
Caption: Table S3
Genes (966): SIX1, UHRF1, WDHD1, PRRT4, TSPAN7, CA9, FANCI, MOB3B, NT5M, SERGEF, STARD9, KIF7, E2F1, ELF5, LOC102724594, ACSM3, KIF4A, TMED2, PTPN1, BSN, SEMA3F, PRKAR2B, IL17RB, PBK, PANK1, SEPTIN8, SYTL2, HPS3, UPK1A, RNF187, SMARCA5, TNS2, DNAJC6, CTSV, KIAA0040, CYP27A1, NUCKS1, GTSE1, UBA7, TYMS, NECTIN3, GASK1A, SNTB1, GPRIN3, C14orf93, CMTM4, CHAF1B, FIBCD1, HMGB2, ACYP1, ICAM5, KCNQ4, PLA2G4A, PSD4, MFNG, RFC5, FCF1, PSRC1, PAPLN, RBBP8NL, ARL13A, IL20RA, DEPDC1B, ACACB, RGS5, CRYL1, IQGAP3, CNNM4, S100A5, DNA2, VASH2, ADCY3, GCAT, KBTBD7, PGAP4, TMEM129, DDIAS, ARHGEF39, INCENP, PDE6D, ZNF367, PRR11, RAB37, PRPF4, RFC3, ALDH5A1, CDK2, LRRC32, ERMARD, PRIM1, CFAP43, ANLN, CCDC138, CENPH, SMARCD2, HTR6, NDC80, INTS2, ALDH6A1, TOP2A, NCAPD2, USP13, CENPF, MYB, CNOT9, SCG2, DYNC2I2, KLF15, SCNN1A, ZNF695, RUMY2, DEPDC1, C16orf95, PIGX, PMS1, CYP4F22, BIRC5, SLC13A4, CLSPN, ONECUT2, EPPK1, BRCA1, ANKLE1, KNL1, C2CD4C, SPATC1, ITGB3BP, CIP2A, MAGEE1, TROAP, TBCEL, RAB26, DBT, C5orf34, ARNT2, CDC45, ALDH16A1, MKRN2OS, PEX5, SEC14L4, MTHFD1, ZNF273, MCM10, CACNA1D, COA5, ANKRD22, GRHL3, ERMP1, ZNF862, PRIM2, GJA1, ACAT2, MTSS2, CSPG4, RASSF3, MOCS2, SARDH, KHK, CPOX, TMA16, SLC35G1, CENPE, CKMT1A, TICRR, NUBPL, ELMOD2, VDAC1, LZTS1, ORC1, ZNF85, RABGGTA, MKX, B3GNT4, FGFR2, LSM11, RIMS3, PDE4D, CLYBL, EXOSC9, TRERF1, LY6D, SMKR1, PPFIA4, PRUNE2, TFAP4, HSD17B6, AKR7L, JPH1, KIF18A, CD33, SP6, DEPTOR, CCDC184, SLC39A8, PRELID3A, CLN6, ZNF488, FAM111B, CENPU, CENPK, CNTRL, SRCIN1, DCAF11, BMAL2, MSANTD4, SMC2, TNFSF4, KITLG, NOPCHAP1, TTC12, BARD1, ACTR2, DUSP6, PSIP1, OGDHL, TSEN2, CD320, RPL7L1, SHANK3, NLRP6, FECH, LYPD6B, GPAM, ACOX2, TMEM144, PTH1R, SACS, YWHAH, TLCD3A, HOXA13, SLC4A8, MAT1A, H3-3B, ALG10, AURKB, CLDN2, ESRRB, SHCBP1, RPA1, EEF1B2, PAQR6, STEAP2, LDHB, FOXL1, SLC9A2, NCAPG2, ENC1, PKDREJ, CPNE1, CCDC25, MBLAC2, NTAQ1, HADH, FIRRM, RFWD3, MPP7, STRIP2, POLA2, MCCC2, CREB3L4, PCYOX1L, GXYLT2, CEP152, SGO1, GINS2, SIAE, SEPTIN6, TXNRD3, MMS22L, DHODH, LMNB1, MAD2L1, PRPS2, OMA1, OXCT1, EME1, NUF2, TRAIP, CYBRD1, SKA3, LRRC37A3, ABHD14B, SUCLG2, CCNE2, PRMT6, TNFRSF19, LANCL1, MDH1B, LRRC20, S100A6, BRCA2, LRRC26, ACAT1, EXO1, RFT1, CEMIP, MSH6, MBNL3, B3GAT1, PNPLA5, IMMP2L, ADORA1, HRK, LGI3, ABHD17C, PIGZ, GRB14, FNDC10, ZFP36L2, GEMIN6, MELK, ACADSB, CHDH, KYAT1, EPAS1, PRODH, EXPH5, TBC1D31, RAD54B, PCDH7, CD164L2, PECR, PODXL, GRIN2B, DNAH11, SRPK1, TMEM97, CCDC14, PCLAF, SDC1, POC1A, IGSF9, NRG2, SPCS2, KNTC1, DOCK1, CDC20, RDH5, CCDC34, P2RX7, DTL, EBPL, OXTR, KPNA6, TINF2, CEP78, CELSR2, PSME1, CILK1, BARX2, FZD4, CKMT1B, ESCO2, PM20D2, LRRC75A, DNER, PHF13, ZDHHC13, LDAH, SORL1, CDC6, IRAK4, TACC3, POLR2M, LHX2, GRAMD2A, MCM7, SOWAHA, KLHL23, JADE1, CR2, MYLK, HACD2, ALOX15, SYNM, CYP2E1, ZNF497, P2RY1, RPS6KL1, SUSD4, AP1AR, POLR1G, POLA1, HMGB1, TCOF1, PXYLP1, NEK2, PFKFB2, GPR15, ZMYND11, FKBP5, KCNAB2, PFAS, E2F8, NKD1, TMSB15A, GSTO2, TAB1, KIF23, ZNF519, F2R, TBX1, SSX2IP, PKMYT1, TMPRSS4, NLRC5, HAGHL, KIF19, SDHAF4, SLC22A31, ARHGAP19, RPIA, OLFML2A, CDK1, PDE4B, LYAR, MRPL23, GNG13, CAMK4, SLC7A2, CCNG1, MTARC1, CLTCL1, KIF2C, RFC1, LRRCC1, KIF21B, ERFE, RAD51AP1, C1R, AKR7A3, TTC39B, KCNJ12, FERMT1, CLMP, FAR2, SPC24, KCNC1, FASN, WDR76, FANCA, TGFBR1, ADGRV1, NTRK1, ANO1, SEPTIN3, RIMKLA, ADAM11, GNG7, KIF20B, FAM20A, POLE2, PRKDC, ZNF510, ARK2C, LRIG3, OBI1, ZBTB37, CDCA8, AVPR2, IRAK1BP1, ANK3, VMA21, AHCY, FNBP4, TFCP2L1, CIT, LEPR, PSMC3IP, GINS1, RHBDL3, GDAP1, TMEM145, RMI1, CDCA5, CBR4, ZNF704, C1QL4, SULT1A2, BLM, KIF22, SGO2, ODAD2, ADH6, HMSD, LINGO1, OIP5, SLC25A34, TRAF5, SAMD12, YAP1, BUB1B, ASB13, NCAPG, TMEM200B, RAD51, SYT13, NMU, MANBA, SLC60A1, GPR63, SULT1C2, ESPL1, PADI2, PIMREG, CENPM, ENTPD1, TMPO, TRAP1, FGF18, ACCS, ENOSF1, TNS4, CORO1A, ALG6, KIAA0586, NEURL1B, PTCD2, KAZN, SRGAP3, PTPRK, NEIL2, TBC1D2B, SPAST, ENAH, HOMER2, CDT1, FHOD3, C1QL1, RUMY4, SUPT16H, BUB1, KBTBD6, MTFR2, OR51M1, TCTN1, MAP1A, SLC25A30, ARHGEF9, ADGRA2, FOXO6, KCTD12, FBLN1, FRZB, GPR83, LYRM9, BBS10, DUT, CCM2L, PLK1, PRKACB, TIMELESS, CHEK2, PARVB, CCDC74A, RNF144A, ZNF724, NDC1, MCM2, SLC44A5, CYP2U1, SLC38A1, ARHGAP18, SPAG5, ACADS, RBL1, OAS3, LIG1, NR2F1, ASIC1, STARD8, BRIP1, BPHL, TNFRSF13C, CENPQ, GINS4, AUNIP, MBTPS2, TERT, CDC25C, SUSD2, H2AZ1, SAXO4, RRM1, KCTD3, MRPL35, ECT2, SEC22C, ADAMTS6, MCM6, GNPNAT1, CORIN, GABRD, FOXM1, KCNH3, CMYA5, RFPL2, UTP20, SLC44A1, ADAMTS15, MRPS27, SETDB1, ARHGEF28, DCAKD, EIF1AX, ADRA2B, RSL24D1, CHRNA3, SYNPO, H4C1, PIF1, GSTM4, DHDH, FANCB, ANKRD18A, RRM2, PASK, MRTFB, CPNE7, RAB3A, FTCDNL1, THNSL1, TMOD3, KIF15, PPARGC1B, XPO1, SYNE2, TRAPPC6A, PLIN5, ABRAXAS1, NARS2, RRH, SYT7, GAS2L3, KIF14, BCL2, EHHADH, STAC3, ME2, PMEL, SLC12A2, GEMIN4, SELENOI, LRRC45, RIBC2, EEF1AKMT1, SORD, CTSH, B4GAT1, GVQW3, LRRC8B, ANKDD1A, F8A2, TKFC, DMBX1, GNAZ, TIGD4, DCPS, GARNL3, ATAD5, ZFP14, COPG2, IGSF9B, FRY, BRI3BP, NEDD8, PEBP1, CDHR2, H2AC14, POGLUT3, NFE2, GABRQ, KLHL42, NUDT15, KICS2, C3orf80, RASGRP4, FAM117B, C18orf54, CCNA2, FLVCR1, GEN1, H6PD, SCD, PHLDB2, ADGRB2, CAMKK2, UBE2C, TRIM45, UBQLN4, LSM14B, BMP6, SPR, HMGB3, CDC25A, DDX60L, IL17RD, PJVK, PKIA, NFASC, DDX60, TMEM169, CDCA3, ALKAL2, ERCC6L, RAD54L, CHRNA5, GSS, AXIN2, DHFR, HMMR, NHSL1, MACROD1, B3GAT3, GPC4, GCSH, SERBP1, SMTNL2, NUP210, LIMCH1, TFR2, IPO7, MTAP, KIF11, IFITM2, MBOAT1, LRP4, MARS2, KRCC1, TMEM132B, LRRC58, DDIT4L, CRYBG1, LRP8, XRCC2, LYPD6, MCOLN2, ADAM19, RMDN1, TLE6, ZNF124, ZGRF1, NEK5, ENHO, ZBED2, POU2F1, ALDH4A1, DBP, RTN4RL1, DNPH1, OR51I2, PDK3, LDLRAD3, LRIT3, STOX1, UNG, EPN3, BTNL9, PRIMPOL, MCM8, RFK, ZWINT, ALOX5, CDC7, C2orf72, CCDC125, TRIM46, MIPOL1, SNED1, CYP24A1, DNAH6, MAP3K5, CD72, PLK4, WRNIP1, TP73, TK1, ALDH7A1, MCCC1, DOC2B, PACSIN1, WWOX, CDCA2, IZUMO1, LRRK1, CENPA, NELFA, FH, POLE, MCM3, PAQR8, RRAGD, NCAPD3, TONSL, NMNAT1, SH3PXD2A, TTK, C12orf75, RAPGEF5, TTC21B, CHTF18, RCCD1, LFNG, PLCE1, CKAP2L, TRO, NMNAT3, MTERF3, RUNX3, RPS25, NFIB, ERVMER34-1, MCM5, TRIM66, RTKN2, RAD50, MPHOSPH9, CDK18, IGDCC4, WNK2, DDN, SLC6A4, TMEM64, DHX58, MXRA8, ORC6, EMP2, RUFY1, RFC4, STIL, MCM4, MKI67, AP3M2, IGIP, LEMD1, SNORC, HELLS, HS6ST2, PLCD4, WNT10B, SMC4, MRAP2, P2RY2, NUSAP1, PHF6, E2F7, RAB11FIP4, GSTCD, SPTBN2, ATP2B4, CENPI, ATAD2, CD8A, CLEC2D, PDP2, DLGAP5, CSNK2A2, CLCN5, LRAT, AMOT, IDH1, RGS3, RASGRP2, KRT36, ABCC2, POLQ, FRRS1, CCDC150, FBXO4, DLX1, ITPRID2, EVPL, PCSK9, MYO1F, SLC25A48, HJURP, EBF2, HDAC4, SFXN2, CGNL1, KIF18B, HASPIN, CENPC, BTBD8, PRELID3B, NCAPH, CFP, UHMK1, PAICS, DSCC1, EFCC1, UNC5A, FANCD2, DRC11, PI4K2B, EFCAB11, DIXDC1, SLC66A3, TMT1A, SLC43A3, FSBP, DPYSL5, FAM81A, CRACDL, SPTB, KIF24, D2HGDH, INSIG1, TMEM278, QSER1, MNX1, LYRM7, EDNRA, ARHGAP33, ZWILCH, SRPK3, ARL17A, TMEM218, CLOCK, PXMP4, RPSA2, CCDC3, TLCD3B, ITGB4, NUP62CL, FAM169A, ABCB10, LCLAT1, NT5DC1, EPHA8, ENPP1, DDX11, NAT14, WDR62, KSR2, RET, CHAF1A, PLCG2, TARBP1, HSD11B2, CYB5B, KIF20A, GGCT, TRIM9, ASPM, ASPNAT, CMPK2, CFAP418, OTUD3, UBE2T, SLC25A40, FANCG, NEMP1, LMNB2, GRIK4, DRP2, SPOCK3, WDR35, CBX5, SAMD13, CCNB2, TIPE3, IFT57, CDCA7, NUDT1, PER3

Column: mmc3.xlsx-Upregulated_genes-gene_id
Caption: Table S3
Genes (985): MAP2K3, RCAN1, P4HA2, IRF2BP2, NRBF2, DNAJB11, PTTG1IP, GOLT1B, SH3BP5L, H4C9, AXL, PCDHB13, GPR75, CIRSR, ARFGEF3, GARIN5A, PLIN3, PDGFA, MIMS1, SUSD6, TMEM50A, DSC1, FBXO33, MINDY3, FHIP1B, FBXW7, BLZF1, FAM3A, ACVR1, ACBD3, DERL1, SFXN3, SLC35E1, MB21D2, DIS3, SEMA6A, PLPP3, MPZL3, MSRA, BTBD19, FOXO4, ANXA5, ZNF846, DAP, DNAJB2, ZNF622, QKI, TAF7, ZNF559, GGN, F11R, STAM2, TRIML2, MAX, SACK1E, BRPF3, METTL25, WIPI1, SFN, SERPINB8, H3C6, SELENOM, UBE2F, HTRA3, RAB5A, RAPGEF2, GUK1, RAB6A, COG5, PKHD1L1, RNF24, NAP1L5, SHOC2, CD4, TUBA4A, AGPAT4, NR3C1, PGK1, SBK3, HERPUD1, JUN, NAPA, RNF112, TP53INP2, SYNC, TRIM35, CRIM1, INSIG2, TEX19, VGLL3, LYPLA2, KRT10, ZFP36, PPP2CB, PCDHB14, YKT6, TDRD9, ARL14EPL, GALNT13, SLC35A2, RAMAC, TP53INP1, HOXB9, SYNRG, ATF3, PDXDC1, CCNP, STK40, FTL, VMP1, RRAS, MMP20, YIPF2, SLC7A6, OSGIN1, CDA, GNG10, ZNRD2, GLIS3, CHMP1B, PRSS23, HLX, NANOS1, IFRD1, MORF4L2, MUC19, SEMA3B, CEBPD, CLDN7, SLC25A45, PPP1R1C, PI4K2A, MEAK7, CD164, KRT80, FBXL12, TPST1, CARS1, TMEM217, GOLGA4, GLTP, FAM219A, MAFK, LIPH, RNF103-CHMP3, CCDC181, NUCB2, RNF185, PPP1R15A, ALDH2, NRBP1, RSU1, INPP1, LRRC8A, BEST4, CLTB, MYDGF, H2BC6, SRP54, SEC24A, RHOF, PDHX, PLAG1, SMAD7, ADM2, SEMA3E, ZNF586, MED19, IKBIP, JARID2, RAB11FIP5, GABARAPL1, LMBR1L, BACH2, IFI27L2, MID2, GRPR, KCTD21, PIP4K2A, SPATA2, LAMC1, FLNC, C6orf62, CITED2, GPR87, SLC39A13, ELL2, SPTBN5, ARRDC4, MON2, SERPINE1, TPT1, PHLDA3, NKX6-1, MITF, JMJD6, CYP1A1, TFG, SERPINA1, KIAA1549L, H4C8, MBD1, CCR3, PNPLA8, PANX2, NR4A1, TMEM151A, USE1, GDF15, DNAJC25, ERLEC1, SCN3B, YIF1A, SRPRA, MFSD1, WDR24, RAET1L, VIM, KCTD2, RPS6KC1, UBL3, EMP1, ARID3A, PEX13, SERPINB7, CYB561D2, EN2, CD276, COPB2, KDM6A, TFE3, RNF103, PCDHGA10, FEM1C, ABTB3, SAR1B, SLC17A9, SERINC1, PAF1, MAML3, PMAIP1, TNFRSF12A, RHOC, SERTAD1, TMED7, TPMT, CSRNP1, DCP1B, PNPLA7, LOXL4, VSIR, PMM2, CFAP53, DUSP1, ABTB1, ZSWIM6, IKZF3, TXNL4B, ENTPD7, SLC37A3, FNDC4, SMARCA2, NSF, ZNF697, B3GNT7, SESN1, KLF11, RAB30, EEIG1, CEP104, KMT2C, TMC7, CEACAM19, MXD1, STX12, ELK3, ZNF654, NCDN, CDKN2B, ACHE, CALCOCO1, CLDN4, ATP6V0D1, PLPPR2, TCAF2, TSSC4, CLIC3, ITGAX, SYNE1, GPC1, TMEM59, PIP5K1A, TAS2R5, PGPEP1, ANKRD52, CLDN3, FCGR1A, GPR39, BRSK1, DAD1, CD151, ERCC5, GMPR2, SYAP1, C11orf24, PINK1, KLC4, NR4A3, HRG, MCPH1, EIF4E3, SLCO1B3, L3HYPDH, TRIM22, PEAR1, SEC22B, TIMP2, MAPK7, GBP3, PIWIL2, SLC35C1, ST3GAL1, KIFC3, PHLDB3, CIB1, TMEM263, TBC1D23, ZFAND3, TNFSF9, ALCAM, FAM8A1, NOCT, PCDHB10, TCTA, ZNHIT1, BMAL1, RNF38, KLK10, PLK3, MAFA, C11orf68, PCDHB3, EHD1, FIGNL2, CBLB, ANKRD42, PCDHGB2, NAV3, KCNK6, YPEL3, AKR1C2, CXCL1, HSPB8, COPA, MICALL1, HIC1, MMP9, GAS6, HIC2, ANGPT2, IFI27L1, CD63, ATG12, TRAM1, KCTD5, TRIB3, PREPL, TUBA1A, MAP2K4, SNAI2, EIF2AK3, SAMD9L, UPP1, FAM114A1, GGCX, COL5A3, GDPD5, RAB9A, IL20RB, ZRSR2, CLEC18B, ULBP1, CRLF2, BCL10, FAM177A1, ZNF655, TRMT2A, H3C10, ATP6V0E1, ATAD3C, PPM1K, ADAMTS16, DNASE1L1, MACO1, RDH12, ALPP, BBS9, TMEM255B, RMND5A, LBH, P3H1, ASIC3, PUSL1, XKR8, SLC10A3, GZF1, NPY1R, MOK, KLHL30, THBS1, C2orf78, SLC5A11, IQCF1, MFAP3, C3, IL33R, SEC24D, MRPL23, ALDOA, ATP6V1D, ARAP1, HBEGF, HKDC1, LAMTOR3, COL1A2, C8G, WNT7A, DYNLT4, CHST3, TOGARAM1, GMPPB, SATB1, JAZF1, STARD3NL, SAMD4A, DNAJC1, ALKBH5, SLC12A4, STC2, TOLLIP, H1-2, TXNDC11, STOML1, TMEM127, APOL2, CRACR2B, DIO3, GADD45B, XBP1, INKA2, RTL8C, TINAGL1, ELP5, DNAJB4, CRY2, CCDC186, KLHL28, ACAP3, KDM6B, SH3GLB1, EDN1, TNFRSF9, ORAI2, HRNR, SUCO, TTYH3, CHAC1, ZSWIM3, OPTN, GSDMD, DPH3, B3GNT5, TAX1BP1, NAGK, CREM, LAMB3, MTMR9, HOXA1, CCN2, C1orf122, BST2, KRT7, AP3S1, CCDC149, POLD4, ADPRHL1, IGFL2, LTK, GADD45G, CLSTN3, TTLL11, KIAA1217, TSC22D2, VPS26C, GPRC5D, DDIT3, ZFPM2, DUSP5, PXDC1, DHRS2, ABCA12, DNAAF8, ERP44, ZBTB18, RELB, FOSL1, BLCAP, NUS1, RHOB, MFGE8, ETS1, ZSCAN10, DSE, UAP1, NHLH1, HTRA2, SELENOS, BRD10, NNAT, USP50, GALNT3, TAPT1, AP5Z1, HRH1, ATOSB, FBXO8, ANKRD24, MAGED2, MAFB, ZNF274, TMEM248, RER1, STX5, GINM1, RNF11, DDX3Y, IER3IP1, GRAMD2B, SLC47A1, BTG1, GAB2, CLIC4, ATF4, L1CAM, CLIP1, CYSTM1, FRG1, ANXA3, GNMT, CSF2RA, CEACAM1, SEC13, MAFF, PRSS8, JMJD4, SGMS2, PMEPA1, PCDHB9, MIER2, TUSC3, TNFAIP1, UBC, TUFT1, FTH1, LTN1, IGFL4, COL11A1, SEC61A1, TBC1D20, IFI44, EOLA1, EMC7, ANKS3, CRIPT, TNFRSF10D, LCMT1, ITPKC, H2BC5, JUND, SEC23IP, ATG4A, GTPBP2, AKR1C3, FAM13B, PPP2R5B, FASTKD5, LPCAT1, MYO7A, PCDHB11, MSTO1, KRABD4, ZNF513, ALS2CL, RBP1, BEST3, GEM, HAPLN3, KIAA0513, BOD1L1, CCN1, MSLN, SLC25A20, GALNT5, COG3, MAGEB17, GZMM, EGR4, YPEL5, TGFB1I1, RAB5IF, NRG1, ATG101, APBB3, RAD17, HUS1B, SLC30A4, GCC1, ULBP2, ZEB1, OSTM1, SDCBP2, EDC3, SIAH2, SERTAD3, IL31RA, C1orf116, EHD2, ZDHHC9, MAP1LC3B, LMF2, UBE2B, ITGA5, GCOM1, MYADM, TNFRSF10C, HEY1, TIPARP, SCFD2, IL11, LATS2, TSPAN13, ECM1, AK9, SLC25A51, ACADVL, RDH10, KLF9, RBMS3, PRR20G, OSBPL2, TMEM45A, SKIL, TBC1D10A, PEA15, SLCO2B1, NOMO3, KLF2, FRMD4A, DAAM1, ZNF75A, NAT9, GADD45A, CXCL8, KDELR3, ARV1, ABTB2, HECTD3, STX11, CNEP1R1, COG1, LAMA3, ARFGAP1, DIABLO, CTNS, FAM50A, KCNK3, EHD4, CARD19, SERPINH1, CD14, HLA-C, GOLGA5, BAK1, CYP1B1, DGCR6, EGR1, CEMIP2, TGFBI, TFPI, ZC3H12A, SYNGR2, SRMS, RPS6KB2, GPNMB, H2BC4, IQCJ-SCHIP1, FAM222B, SWI5, SYVN1, NR1H2, ADAMTSL5, WDR45, CORO2B, KRT15, NAT2, BRD2, TPRG1L, CLIP4, TRIM16, S100A16, VPS53, MAP3K10, GBF1, ALG2, DAB2, RCN1, ACTL8, WDR44, KATNBL1, KDM4C, POFUT2, FOSB, SLC31A1, GIPR, GDE1, MPC1, NFATC2, SERP1, TRAPPC1, ADAM17, MTRF1L, BTBD10, RNF223, HAPSTR1, NEDD4L, NPRL2, DUSP10, PISD, MARCHF3, SAMD10, GFY, LRIF1, PSAP, SDHAF2, CYP4F3, KCNAB3, EGR2, MAPKAPK2, CHPF, HYAL3, AMOTL2, CHPF2, FKBP10, TNFRSF10B, RNASE1, DHDDS, TUSC2, EID3, RAB7B, H2BC12, ZNF417, KCNH8, MEF2D, IDS, H2AC6, TRAPPC2B, IL6R, MGLL, BMP1, ABHD4, POGLUT2, NFIL3, KDELR2, RRP12, CLU, KRTAP4-1, TACSTD2, EFCAB12, WDR81, SPX, DNAJB9, GTF2H1, RAPGEF3, RABL2A, ABCB1, LYPD3, OTUD5, ATXN1, VAMP7, GRK5, TM9SF2, BHLHE40, MFSD2A, RAB33B, GOLPH3, NKIRAS2, NME7, ATOSA, LTBP2, BTG2, KLF6, CD163L1, SLC35F6, ARRDC3, BBC3, TMEM182, SMPD1, HM13, HSPA5, TSPAN9, DUSP11, NLRP1, MIA3, TBC1D25, GPAT3, EGR3, LCNL1, C11orf86, TMED9, VCPKMT, ZFAND2A, HSPA13, CHMP6, DPP9, ANGPTL4, PDE4DIP, CYLD, CCNI, PSEN1, CREB5, APOD, TMED1, TSLIG3A, PROZ, MED29, RAB1A, ATG9B, COXFA4, BCAR3, TMF1, LAMC2, VMAC, STX4, CD163, SHC2, GALR2, HACD4, ZFYVE1, PRNP, H2BC15, TMED3, ZBTB47, NR4A2, ELAPOR1, TCN1, SAMD9, SPDYA, PLAC1, CCDC112, AOX1, COL13A1, EBI3, CHIC2, TESK1, HIVEP2, CD59, ATG13, FAM229A, TMEM88, HMOX1, NDUFAF3, DNAJB5, GRIN2D, CDKN1A, FHL2, ITGB8, H4C12, FUNDC2, KLK7, EML6, DACT3, MROH6, GOLGA3, DAPK3, H2BC21, NTAN1, LURAP1L, MKNK2, PLA2G4C, NRP1, ARL5B, SEC31A, TMEM38A, YPEL4, FGF1, PSMD9, GOLIM4, BSDC1, C1GALT1, DEDD2, WFDC3, LZTS3, SELENOK, TIMP1, EXT1, ISG20, SEZ6L2, COQ10B, CHST11, SUN3, CPA4, EEF1AKMT4, CPEB2, BCL6, DNTTIP1, CREB3, EPHA2, SLC35F5, KLK5, SIRT4, TAF13, TUBB2B, PPP1R15B, SPACA6, DEPP1, TMEM40, TES, ZSWIM8, SMAD3, KCNK1, SDF2, ARF4, MSANTD3, THTPA, LIMA1, ZHX2, ARFGAP3, NDEL1, COPB1, PRKG2, THSD7A, FOXA1, PTPRH, UFM1, CDK13, TUBB2A, PRRG2, PDGFB, PIK3R3, DNLZ, TSC22D3, CERCAM, ABCA10, SLC41A2, TMEM198, ZER1, MMUT, LOC124904411, C19orf12, WNT9A, CLCN6, CDK7, MXD4, DDA1, IPPK, PEX6, GOLGB1, YIPF5, PLK2, SBDS, DMWD, KAT2B, PLXNA2, GPRC5A, TSPYL2, NCEH1, IFT20, ATL3, CALU, KLK6, CAVIN1, GOSR2, KDM5B, SIRT7, MAP1LC3B2

Column: mmc3.xlsx-Upregulated_genes-gene_name
Caption: Table S3
Genes (982): SPX, MAP1LC3B2, ARV1, RAB5A, KCNH8, VGLL3, TMEM255B, ETS1, KDM5B, WNT9A, ARFGEF3, ATP6V1D, BLZF1, KDELR3, GMPR2, SLC31A1, VPS26C, ABTB2, ERP44, SATB1, ABCA12, NAGK, EGR2, KCNAB3, NRBP1, CPA4, SEC23IP, KCTD5, LYPLA2, CDK7, SMAD7, GUK1, FBXL12, PXDC1, SDF2, BLCAP, IRF2BP2, CDA, TMEM88, IQCJ-SCHIP1, BRSK1, GPR75, PHLDA3, SRMS, MFGE8, RAB5IF, TES, SELENOM, VAMP7, CYB561D2, SERP1, TMEM151A, WIPI1, TMEM45A, DNAJB5, TMEM40, ECM1, ABCB1, EML6, CCN1, SLC7A6, CAVIN1, PREPL, PGK1, KRT80, ARFGAP1, APOD, TOLLIP, TPMT, S100A16, CALU, TFPI, GMPPB, PLPP3, MFSD1, ADAM17, KRTAP4-1, MSRA, PISD, DAAM1, RELB, MTMR9, ZNF417, NPRL2, DACT3, HRNR, CERCAM, TCTA, SEC24A, DDA1, SPTBN5, DSE, GALR2, ADM2, KLF2, SLCO2B1, CIRSR, SIAH2, TUBA1A, ATF4, ACTL8, GGN, MAGEB17, CBLB, CREB3, KCNK3, TRIM16, ZSCAN10, LZTS3, SEMA3B, KAT2B, LRIF1, CD163, ZSWIM6, SDCBP2, MORF4L2, COL1A2, CLSTN3, PGPEP1, ZER1, CLEC18B, ERCC5, UBC, HMOX1, EGR1, CYSTM1, KRT7, L3HYPDH, PIWIL2, HUS1B, CALCOCO1, TSPAN9, ZRSR2, KLF9, ZNF274, TDRD9, INSIG2, GLIS3, LAMB3, SH3BP5L, FBXW7, YKT6, KCTD2, HIC2, IFRD1, DAB2, ALCAM, GAS6, TUBB2A, ABCA10, COG5, CD4, FAM13B, EIF4E3, DHDDS, MAP2K3, FLNC, STAM2, METTL25, TXNDC11, H2BC15, EGR4, KLK5, ACHE, RNF103, MAP2K4, HSPA5, SIRT4, BEST4, SRPRA, NCDN, PANX2, GDF15, MITF, MAP1LC3B, CDKN1A, RNASE1, NFIL3, FAM177A1, HTRA2, PMM2, SMAD3, BOD1L1, MCPH1, SPDYA, ELK3, GOSR2, TUSC2, PDXDC1, SMARCA2, P4HA2, GRPR, NKX6-1, HLA-C, EPHA2, ARRDC3, PPP2CB, ARF4, WDR45, INPP1, SFXN3, UBE2B, LCNL1, AKR1C3, SPACA6, TBC1D20, USE1, CEACAM1, IFI44, BCAR3, DCP1B, ATXN1, BRPF3, TMED3, HM13, TOGARAM1, GARIN5A, SBDS, AK9, ZNHIT1, ISG20, PAF1, KDELR2, TBC1D25, SEZ6L2, PCDHB3, GSDMD, EEF1AKMT4, GOLPH3, PCDHB10, DNAJB11, KCNK6, ZSWIM3, YPEL4, C11orf24, RHOB, SLC35A2, IL33R, SEC13, MAFA, GPAT3, SHOC2, SBK3, PSMD9, DSC1, SESN1, FAM3A, H2AC6, COQ10B, UAP1, SMPD1, BAK1, KLK10, ORAI2, TIPARP, PRR20G, CEMIP2, SEMA6A, UPP1, YPEL5, ATP6V0D1, KCNK1, MAX, ABTB3, NDUFAF3, RDH10, CCDC181, DIS3, PNPLA7, TIMP2, TMEM263, TCAF2, LMBR1L, KIFC3, CDK13, SUSD6, KRT15, FHIP1B, LOXL4, TRMT2A, HEY1, IL20RB, NEDD4L, SLC35F6, COL5A3, H2BC6, MAFK, CEP104, RAPGEF3, GZF1, SEMA3E, GRK5, GBP3, COPB1, USP50, NANOS1, PTTG1IP, TMEM127, PMAIP1, RRAS, CHST3, RNF11, BTG1, NTAN1, GALNT13, CXCL1, DDX3Y, MMP9, MARCHF3, EDN1, RNF223, CITED2, CD59, TNFRSF10B, ATP6V0E1, ST3GAL1, GABARAPL1, TSPAN13, SUN3, TBC1D10A, PUSL1, TMED9, PI4K2A, JAZF1, CLDN3, BMAL1, TAPT1, DAP, FKBP10, GINM1, MIMS1, PDE4DIP, PINK1, EHD4, LTK, DNAJB2, NCEH1, TRIB3, NRP1, DNAJB9, NAPA, OSBPL2, NUS1, F11R, RCAN1, ALDOA, CCN2, IPPK, RAD17, SEC24D, NUCB2, NME7, MSTO1, ASIC3, SFN, COL13A1, DHRS2, TBC1D23, HBEGF, ARL5B, PLK2, SERINC1, SWI5, B3GNT5, LBH, STX5, OPTN, SYNRG, STX11, GPC1, SAMD10, MICALL1, ATG13, PPP1R1C, ANXA5, RDH12, ZFAND3, ADPRHL1, NR1H2, NSF, GPR39, MED29, RAB1A, FTH1, ALKBH5, ACADVL, SUCO, EN2, VIM, COPA, MINDY3, C11orf86, JMJD6, YPEL3, MB21D2, PKHD1L1, PIP4K2A, H4C8, TAF7, TMEM198, RER1, GIPR, FAM8A1, KDM4C, SLC47A1, SIRT7, CLDN4, SYAP1, ALS2CL, WDR44, QKI, AXL, TMF1, LCMT1, UFM1, NAV3, IL11, C11orf68, SLC41A2, SEC61A1, GPR87, TEX19, TAF13, SDHAF2, NOMO3, AP3S1, TRAPPC1, TMEM248, VMP1, CRY2, LMF2, STK40, H1-2, MAFF, SLC25A45, HSPB8, FASTKD5, CCDC112, LYPD3, DYNLT4, SLC25A20, DNAJB4, HECTD3, COG3, HOXA1, PHLDB3, ZC3H12A, C1orf116, RAB6A, GEM, GTF2H1, B3GNT7, ZNF622, CD14, CLIP4, SERPINH1, H2BC4, FTL, MAPKAPK2, PNPLA8, LAMA3, CLTB, PRKG2, EMC7, SLC12A4, MED19, PRSS23, MAFB, RAB9A, NAP1L5, SLC35F5, ZNF559, ADAMTS16, TGFB1I1, PRNP, CCDC186, TSC22D2, TCN1, KRABD4, WDR81, SLC30A4, BCL10, GGCX, DPP9, ANGPTL4, SERPINB7, DEDD2, ALG2, SELENOS, CLDN7, TUBA4A, PROZ, SLC39A13, TNFRSF10D, APBB3, ULBP2, TGFBI, TSC22D3, SYNE1, EHD1, TMEM182, ATL3, CD151, ZNF654, SERPINE1, GCC1, TMED1, H2BC5, ANKRD52, RBMS3, NR4A3, BBS9, DEPP1, TRIML2, GRIN2D, TM9SF2, NAT9, TFG, CCNI, CHMP1B, HTRA3, KIAA1217, BSDC1, CHMP6, C6orf62, SACK1E, GAB2, TAX1BP1, PSEN1, EGR3, ITGA5, FUNDC2, TNFRSF9, EDC3, OTUD5, HOXB9, SYNGR2, ZNF586, GADD45G, HRH1, PSAP, ERLEC1, NOCT, IL6R, ELAPOR1, IQCF1, ATOSA, LRRC8A, UBL3, RAB33B, NR4A2, RSU1, BTG2, PIP5K1A, NR4A1, LATS2, CHPF2, PEA15, CSRNP1, CHAC1, SERPINA1, CHPF, MKNK2, IGFL2, IKBIP, CLU, ANKRD24, NKIRAS2, ABHD4, DAPK3, ZBTB47, TXNL4B, H3C10, TSLIG3A, SLC17A9, TTLL11, NAT2, COG1, JUND, SEC31A, IER3IP1, BMP1, MFAP3, DNTTIP1, ZBTB18, SAR1B, RAB11FIP5, TMED7, CEBPD, DDIT3, SAMD9L, STOML1, FRMD4A, SKIL, CHIC2, LAMC1, JARID2, CYP4F3, BTBD10, FHL2, MEAK7, RHOF, STC2, SYNC, GNG10, OSTM1, APOL2, NHLH1, TTYH3, CEACAM19, TMEM38A, BEST3, ALPP, TSSC4, CREM, PCDHB11, KDM6A, CYP1B1, SLC25A51, ZFP36, EFCAB12, ARRDC4, RTL8C, ARL14EPL, FGF1, GZMM, LTBP2, IFI27L2, DNAJC25, AOX1, BHLHE40, FBXO8, ATAD3C, ULBP1, PPM1K, ZNRD2, IDS, ZNF75A, PPP2R5B, HIVEP2, ZNF697, CSF2RA, NR3C1, MSLN, ITGB8, POLD4, THBS1, EID3, XKR8, AP5Z1, DMWD, RPS6KC1, AKR1C2, SAMD9, CXCL8, SHC2, RNF185, GPRC5D, MAGED2, FIGNL2, XBP1, ATOSB, RNF112, GDPD5, PDGFA, IL31RA, KLF11, ITPKC, RAET1L, KLK7, SERTAD3, CRLF2, ZNF846, CNEP1R1, MUC19, CLCN6, CDKN2B, SH3GLB1, LPCAT1, POFUT2, ATG9B, P3H1, MAML3, IFI27L1, LAMTOR3, ATG12, RRP12, ATG4A, GOLIM4, TSPYL2, ZHX2, PCDHB9, TFE3, LIMA1, CYP1A1, KMT2C, CORO2B, MPZL3, TPST1, PCDHB14, FAM219A, TP53INP2, LURAP1L, HKDC1, DUSP11, ZEB1, LIPH, PRRG2, ANKRD42, RBP1, CLIC4, DNAJC1, GDE1, IGFL4, RHOC, PEAR1, RABL2A, MEF2D, GALNT5, KATNBL1, PLA2G4C, MYDGF, RAB30, SLC35E1, KLK6, DIO3, CLIC3, HYAL3, GLTP, ATG101, HLX, SLCO1B3, MGLL, ALDH2, RNF24, CREB5, CFAP53, ZSWIM8, PDGFB, CD163L1, SCFD2, STX4, KRT10, PLXNA2, HAPLN3, GADD45A, EMP1, SERPINB8, TPT1, GOLGA5, KIAA0513, STX12, SNAI2, FCGR1A, TNFRSF10C, H4C9, GTPBP2, C8G, GPRC5A, GPNMB, EOLA1, NPY1R, ARAP1, H2BC12, GRAMD2B, PMEPA1, FBXO33, DERL1, DNLZ, FAM114A1, ARID3A, KIAA1549L, GBF1, MID2, CCDC149, COPB2, SCN3B, MYADM, LTN1, PLAG1, GOLGA3, ANGPT2, WDR24, OSGIN1, SAMD4A, HAPSTR1, RAMAC, POGLUT2, TMEM217, TACSTD2, VPS53, GADD45B, SLC10A3, GOLGA4, DUSP5, NFATC2, PLK3, CARD19, STARD3NL, IFT20, FOXO4, RAPGEF2, SYVN1, HACD4, EBI3, MROH6, RNF38, ACVR1, MXD1, PCDHB13, RMND5A, TMC7, CD63, CRIM1, NDEL1, BRD2, YIF1A, PIK3R3, FNDC4, WFDC3, CRACR2B, TAS2R5, ELP5, TUFT1, NRG1, SLC5A11, MXD4, MON2, SGMS2, PPP1R15A, ACAP3, TP53INP1, PLIN3, DIABLO, ZFYVE1, UBE2F, BBC3, C3, RAB7B, ITGAX, MAPK7, DPH3, TIMP1, CD164, SELENOK, COL11A1, TNFRSF12A, DUSP1, TNFSF9, ANXA3, DNASE1L1, HRG, ENTPD7, CLIP1, TMEM59, MIER2, L1CAM, FAM222B, FOSL1, MAP3K10, RPS6KB2, CHST11, CPEB2, ACBD3, MOK, TMEM50A, EIF2AK3, VCPKMT, JUN, KDM6B, H2BC21, H4C12, SLC35C1, TUBB2B, MSANTD3, FAM50A, TNFAIP1, MMP20, MTRF1L, GOLGB1, THSD7A, KLHL30, EEIG1, CCNP, FOXA1, ELL2, ARFGAP3, VSIR, ZDHHC9, ZFPM2, MFSD2A, TRAPPC2B, C1GALT1, TRAM1, FAM229A, NNAT, FEM1C, HERPUD1, CD276, PDHX, ATF3, EXT1, KLF6, PCDHGB2, HSPA13, DUSP10, PCDHGA10, YIPF2, C1orf122, ZNF655, BCL6, JMJD4, SEC22B, GALNT3, LAMC2, CCR3, CIB1, NLRP1, HIC1, GCOM1, IKZF3, TPRG1L, FRG1, PRSS8, AMOTL2, CTNS, PTPRH, BTBD19, GNMT, PEX6, SRP54, EHD2, CRIPT, MPC1, C2orf78, TINAGL1, TUSC3, TRIM22, SLC37A3, PEX13, ABTB1, WNT7A, H3C6, YIPF5, BRD10, GFY, MIA3, KLC4, NRBF2, PLAC1, SERTAD1, MACO1, DNAAF8, CYLD, CARS1, AGPAT4, BST2, RCN1, TESK1, ZNF513, ANKS3, BACH2, FOSB, VMAC, INKA2, ZFAND2A, COXFA4, SPATA2, PLPPR2, TRIM35, MYO7A, MBD1, KLHL28, ADAMTSL5, THTPA, RNF103-CHMP3, MMUT, GOLT1B, PPP1R15B, KCTD21, DAD1, C19orf12

Column: mmc1.docx-1-Primers_for_RT-qPCR
Caption: Zhang supporting information _spl_revised_spl_
Genes (48): BGLAP, GATA6, SETDB1, GADD45B, GADD45G, PAX6, KRT20, NEFL, CDH1, SOX2, HNF4A, POU5F1, ZIC1, ZIC2, PDGFRA, BDNF, SYNJ1, SOX9, NRP1, SOX1, TUBB3, MYC, RPL24, RPS3, SRSF3, EIF4A1, RPS2, FOXA2, MSI1, HNF1A, NRG1, AFP, SRSF7, ACP5, CDH2, RPL26, EZH2, ZEB2, BCL6, SF3B1, EIF4G1, MTURN, MAP2, NEUROD1, GADD45A, CTSK, TBXT, CDKN1A
